Paper: PMC13336922
Source: Rummagene, which extracts columns of genes from supplementary tables. Genes are given as human symbols even where the study used another organism, and not in the table's order.

Column: ADVS-9999-e75920-s001.docx-4-Gene_symbol; ADVS-13-e75920-s001.docx-4-Gene_symbol
Genes (20): ACSL1, ACTB, ARG1, ATP5F1B, CCR7, CD163, COL1A1, CPT1A, CPT1B, CPT2, HK2, IL10, LDHA, MRC1, NDUFB8, PFKM, SDHB, SLC2A1, UQCRC2, VEGFA
